Paper: PMC11375398
Gene lists read by software from the paper's tables and supplementary files (Rummagene). Names were converted to human gene symbols, whatever the organism studied; row order is not kept.

Column: cancer_v10i1e54740_app1.docx-5-Genetic_abnormality
Genes (5): CBFB, EGR1, NPM1, PML, TP53
